Gene lists read by software from the paper's tables and supplementary files (Rummagene). Names were converted to human gene symbols, whatever the organism studied; row order is not kept.

Genes (397): CTNS, FLVCR1, FLVCR2, LETM1, LETM2, LETMD1, MPC1, MPC1L, MPC2, MPDU1, MTCH1, MTCH2, NIPA1, NIPA2, NPC1, NPC1L1, RHAG, RHBG, RHCG, SFXN1, SFXN2, SFXN3, SFXN4, SFXN5, SLC10A1, SLC10A2, SLC10A3, SLC10A4, SLC10A5, SLC10A6, SLC10A7, SLC11A1, SLC11A2, SLC12A1, SLC12A2, SLC12A3, SLC12A4, SLC12A5, SLC12A6, SLC12A7, SLC12A8, SLC12A9, SLC13A1, SLC13A2, SLC13A3, SLC13A4, SLC13A5, SLC14A1, SLC14A2, SLC15A1, SLC15A2, SLC15A3, SLC15A4, SLC15A5, SLC16A1, SLC16A10, SLC16A11, SLC16A12, SLC16A13, SLC16A14, SLC16A2, SLC16A3, SLC16A4, SLC16A5, SLC16A6, SLC16A7, SLC16A8, SLC16A9, SLC17A1, SLC17A2, SLC17A3, SLC17A4, SLC17A5, SLC17A6, SLC17A7, SLC17A8, SLC17A9, SLC18A1, SLC18A2, SLC18A3, SLC18B1, SLC19A1, SLC19A2, SLC19A3, SLC1A1, SLC1A2, SLC1A3, SLC1A4, SLC1A5, SLC1A6, SLC1A7, SLC20A1, SLC20A2, SLC22A1, SLC22A10, SLC22A11, SLC22A12, SLC22A13, SLC22A14, SLC22A15, SLC22A16, SLC22A17, SLC22A2, SLC22A23, SLC22A24, SLC22A25, SLC22A3, SLC22A31, SLC22A4, SLC22A5, SLC22A6, SLC22A7, SLC22A8, SLC22A9, SLC23A1, SLC23A2, SLC23A3, SLC24A1, SLC24A2, SLC24A3, SLC24A4, SLC24A5, SLC25A1, SLC25A10, SLC25A11, SLC25A12, SLC25A13, SLC25A14, SLC25A15, SLC25A16, SLC25A17, SLC25A18, SLC25A19, SLC25A2, SLC25A20, SLC25A21, SLC25A22, SLC25A23, SLC25A24, SLC25A25, SLC25A26, SLC25A27, SLC25A28, SLC25A29, SLC25A3, SLC25A30, SLC25A31, SLC25A32, SLC25A33, SLC25A34, SLC25A35, SLC25A36, SLC25A37, SLC25A38, SLC25A39, SLC25A4, SLC25A40, SLC25A41, SLC25A42, SLC25A43, SLC25A44, SLC25A45, SLC25A46, SLC25A47, SLC25A48, SLC25A5, SLC25A51, SLC25A52, SLC25A53, SLC25A6, SLC26A1, SLC26A11, SLC26A2, SLC26A3, SLC26A4, SLC26A5, SLC26A6, SLC26A7, SLC26A8, SLC26A9, SLC27A1, SLC27A2, SLC27A3, SLC27A4, SLC27A5, SLC27A6, SLC28A1, SLC28A2, SLC28A3, SLC29A1, SLC29A2, SLC29A3, SLC29A4, SLC2A1, SLC2A10, SLC2A11, SLC2A12, SLC2A13, SLC2A14, SLC2A2, SLC2A3, SLC2A4, SLC2A5, SLC2A6, SLC2A7, SLC2A8, SLC2A9, SLC30A1, SLC30A10, SLC30A2, SLC30A3, SLC30A4, SLC30A5, SLC30A6, SLC30A7, SLC30A8, SLC30A9, SLC31A1, SLC31A2, SLC32A1, SLC33A1, SLC34A1, SLC34A2, SLC34A3, SLC35A1, SLC35A2, SLC35A3, SLC35A4, SLC35A5, SLC35B1, SLC35B2, SLC35B3, SLC35B4, SLC35C1, SLC35D1, SLC35D2, SLC35D3, SLC35E1, SLC35E2B, SLC35E3, SLC35E4, SLC35F1, SLC35F2, SLC35F3, SLC35F4, SLC35F5, SLC35F6, SLC35G1, SLC35G2, SLC35G3, SLC35G5, SLC35G6, SLC35H1, SLC36A1, SLC36A2, SLC36A3, SLC36A4, SLC37A1, SLC37A2, SLC37A3, SLC37A4, SLC38A1, SLC38A10, SLC38A11, SLC38A2, SLC38A3, SLC38A4, SLC38A5, SLC38A6, SLC38A7, SLC38A8, SLC38A9, SLC39A1, SLC39A10, SLC39A11, SLC39A12, SLC39A13, SLC39A14, SLC39A2, SLC39A3, SLC39A4, SLC39A5, SLC39A6, SLC39A7, SLC39A8, SLC39A9, SLC3A1, SLC3A2, SLC40A1, SLC41A1, SLC41A2, SLC41A3, SLC43A1, SLC43A2, SLC43A3, SLC44A1, SLC44A2, SLC44A3, SLC44A4, SLC44A5, SLC45A1, SLC45A2, SLC45A3, SLC45A4, SLC46A1, SLC46A2, SLC46A3, SLC47A1, SLC47A2, SLC48A1, SLC49A3, SLC49A4, SLC4A1, SLC4A10, SLC4A11, SLC4A2, SLC4A3, SLC4A4, SLC4A5, SLC4A7, SLC4A8, SLC4A9, SLC50A1, SLC51A, SLC51B, SLC52A1, SLC52A2, SLC52A3, SLC5A1, SLC5A10, SLC5A11, SLC5A12, SLC5A2, SLC5A3, SLC5A4, SLC5A5, SLC5A6, SLC5A7, SLC5A8, SLC5A9, SLC66A1, SLC66A2, SLC66A3, SLC67A1, SLC6A1, SLC6A11, SLC6A12, SLC6A13, SLC6A14, SLC6A15, SLC6A16, SLC6A17, SLC6A18, SLC6A19, SLC6A2, SLC6A20, SLC6A3, SLC6A4, SLC6A5, SLC6A6, SLC6A7, SLC6A8, SLC6A9, SLC7A1, SLC7A10, SLC7A11, SLC7A13, SLC7A14, SLC7A2, SLC7A3, SLC7A4, SLC7A5, SLC7A6, SLC7A7, SLC7A8, SLC7A9, SLC8A1, SLC8A2, SLC8A3, SLC8B1, SLC9A1, SLC9A2, SLC9A3, SLC9A4, SLC9A5, SLC9A6, SLC9A7, SLC9A8, SLC9A9, SLC9B1, SLC9B2, SLC9C1, SLC9C2, UCP1, UCP2, UCP3, XPR1
Column: 439_2019_2081_MOESM1_ESM.xlsx-Sheet1-Gene_Name; 439_2019_2081_MOESM2_ESM.xlsx-Sheet1-Gene_Name
Caption: Supplementary Table 1. Overview of the 401 SLC genes included in the dataset, including their respective endogenous and drug substrates. Data obtained from http://slc.bioparadigms.org (XLSX 68 kb)

Paper: PMC6874521
